Paper: PMC2467504
Gene lists read by software from the paper's tables and supplementary files (Rummagene). Names were converted to human gene symbols, whatever the organism studied; row order is not kept.

Column: 467_2007_Article_445.nxml--Gene_symbol
Caption: podocyte functional structures, including SD, actin-based cytoskeleton, and adhesion complexes. These genes include nephrin (NPHS**1**)  Gene mutations that are causally linked to focal segmental glomerulosclerosis (FSGS)NPHS2ACTN4TRPC6PLCE1WT1LMXB1tRNALeuCOQ2ITGB4
Genes (7): ACTN4, COQ2, ITGB4, NPHS2, PLCE1, TRPC6, WT1
